Source: Rummagene, which extracts columns of genes from supplementary tables. Genes are given as human symbols even where the study used another organism, and not in the table's order.

Genes (6): CBX2, CBX5, CBX6, CBX7, CBX8, CHD1
Column: CB-006-D4CB00324A.nxml-Table_1-Target

Paper: PMC12035754
